Paper: PMC9136135
Source: Rummagene, which extracts columns of genes from supplementary tables. Genes are given as human symbols even where the study used another organism, and not in the table's order.

Column: Table4.docx-0-Class_I_Proteins
Caption: Click here for additional data file
Genes (7): CPSF6, MTR, MAP1LC3B, SF3A1, CDC37, EEF1D, DDX39B
